Paper: PMC3946386
Source: Rummagene, which extracts columns of genes from supplementary tables. Genes are given as human symbols even where the study used another organism, and not in the table's order.

Column: pone.0091099.s001.doc-0-Unnamed_0
Caption: anti-CD31, anti-CD105, anti-CD 34, anti-VEGFR-2, anti-CD144, anti-CD146, anti-vWf, anti-CD45, and anti-CD14 monoclonal antibodies (see **Table S1**)  Phenotypic characterization of passaged endothelial colony forming cells. Endothelial colony forming cells (ECFCs) were phenotipically characterized at the beginning and during the study. In keeping with previously published data [1], we observed no differences in the immunophenotype of ECFCs derived from patients and those derived from controls. Results are summarized in the following table.(DOC)  Click here for additional data file
Genes (6): CD34 CD14 PTPRC MCAM CDH5 PECAM1
